Paper: PMC8394126
Source: Rummagene, which extracts columns of genes from supplementary tables. Genes are given as human symbols even where the study used another organism, and not in the table's order.

Column: cells-10-02069.nxml--Target
Caption: the described miRNAs involved in cancer metabolic pathways and tumorigenic processes are listed in **Table 1**  Examples of representative miRNAs involved in cancer cell lines development, progression and therapy responseBCL2, MCL1, CCND1, Wnt3AVEGFTJP1-FOXO4EGR1PIK3/AKTPGI/AMFATF3
Genes (5): ATF3, EGR1, FOXO4, TJP1, VEGFA
